Paper: PMC8059806 (part 13 of 52)
Gene lists read by software from the paper's tables and supplementary files (Rummagene). Names were converted to human gene symbols, whatever the organism studied; row order is not kept.

Column: pone.0249406.s001.xlsx-551a-Unnamed_2
Genes (1278): AACS, ABAT, ABCA6, ABCB8, ABCD1, ABCD3, ABCF2, ABHD11, ABHD8, ABR, ACBD7, ACIN1, ADA, ADAM19, ADAM23, ADAMTSL3, ADAR, ADAT1, ADCY7, ADGRD1, ADH4, ADI1, ADPRM, ADRA1A, AEBP1, AGER, AGPAT1, AGRN, AHCYL1, AIFM3, AIMP2, AK4, AKAP10, AKIP1, AKR1B1, ALDH3A2, ALDH9A1, ALDOC, ALKBH1, ALOX12, AMIGO1, AMZ2, ANGEL2, ANGPTL2, ANKFN1, ANKH, ANKRD17, ANKRD2, ANKRD46, ANKRD49, ANKRD54, ANO4, ANPEP, ANTXR2, ANXA6, AP1B1, AP3S2, AQP1, AQP4, ARF1, ARG1, ARG2, ARHGAP18, ARHGAP30, ARHGAP36, ARHGAP4, ARHGEF3, ARHGEF6, ARPC2, ARPC4, ARSL, ASF1B, ASH1L, ASMTL, ATG13, ATG14, ATG4B, ATP11A, ATP1B4, ATP2B3, ATP6V1B1, ATP6V1D, ATXN7L3, ATXN7L3B, AURKA, AURKB, AZIN1, B3GALT4, B4GALT1, B4GALT2, B4GALT3, BAG1, BAIAP2, BATF3, BAZ2A, BCAT2, BCKDHA, BCL2L13, BCL3, BCO2, BEND5, BFAR, BIN3, BIRC5, BLK, BMPER, BNIP2, BOD1, BOLA3, BPNT2, BTC, C1QTNF1, C1QTNF3, C1QTNF6, C1R, C5AR2, C6orf89, CABIN1, CALB1, CALHM4, CAMKV, CAMSAP1, CAPN5, CAPN8, CAPS, CAPZA2, CARD6, CARNS1, CASC3, CASP3, CASQ1, CASQ2, CASR, CBFA2T2, CBY1, CC2D1A, CCDC124, CCDC127, CCDC137, CCDC180, CCDC27, CCDC69, CCDC8, CCDC85C, CCDC86, CCDC97, CCL1, CCN1, CCND3, CCNG1, CCNY, CCR1, CCR7, CD1A, CD300LG, CD38, CD47, CD86, CD93, CDAN1, CDC40, CDC42SE1, CDH15, CDH23, CDH3, CDHR1, CDK16, CDKN2B, CDPF1, CDS2, CEBPG, CEMIP2, CENPI, CENPM, CEP104, CERS2, CGREF1, CHD2, CHD3, CHI3L1, CHMP2B, CHODL, CHPF, CHRM4, CHRNA4, CHRNB1, CHTF18, CHTF8, CIITA, CIRBP, CISH, CITED4, CLDN4, CLHC1, CLIC3, CLMP, CLYBL, CMTM4, CMTM7, CNN1, CNNM3, CNOT1, CNOT2, CNOT4, CNP, CNPY4, CNTLN, COA3, COASY, COL2A1, COL6A1, COL7A1, COMMD9, COPS6, COPS7B, COPS8, COPZ1, COQ10A, COQ4, COQ8A, COTL1, COX19, COX7A2, CPA3, CPEB3, CPSF4, CPTP, CPXM1, CRACR2B, CREB3L2, CREBL2, CRISPLD1, CRK, CRTAM, CSDC2, CSDE1, CSF3, CSNK1G1, CSNK1G2, CSNK1G3, CSTF2, CTCF, CTDSP1, CTDSP2, CTNNBIP1, CTNS, CTPS1, CTSH, CTU1, CUL9, CUX2, CXCL14, CYBB, CYP11A1, CYP1A2, CYP2B6, CYP2S1, CYP2U1, CYP4F2, CYP4V2, CYREN, CYTH4, DAB2, DAGLB, DAPK3, DARS2, DAZAP2, DBNL, DCLK1, DCP1A, DCTD, DDAH1, DDIT4L, DDO, DDX23, DDX31, DDX49, DECR2, DES, DFFB, DGAT2, DHTKD1, DLG3, DLG5, DNAAF1, DNAJC18, DNAJC22, DNAJC24, DNAJC27, DNM2, DNMBP, DOLPP1, DONSON, DPH5, DPYD, DPYSL2, DPYSL5, DQX1, DRC4, DRG2, DSG1, DSN1, DTNA, DTX2, DUS1L, DUS2, DUSP18, DUSP3, DYNLL2, ECHDC1, EDC4, EEF1AKMT3, EEF1G, EFCC1, EFNA1, EFNA2, EGR1, EHD2, EHHADH, EIF2AK3, EIF3I, EIF5, ELF3, ELMO1, ELOVL5, EMC10, EMCN, EME1, EML2, ENDOD1, ENPP4, ENSA, EPHB2, ERCC3, EREG, ERG, ERGIC3, ERLIN2, ERP27, ESS2, ETV5, EXOSC3, F2R, F8, FABP3, FABP5, FAHD1, FAM117A, FAM13A, FAM161A, FAM161B, FAM168B, FAM177A1, FAM20A, FAM234A, FAM53C, FANCD2, FANCE, FANCI, FATE1, FBLIM1, FBRS, FBXL20, FBXO25, FBXO47, FBXW2, FBXW5, FCSK, FDX1, FDXR, FERMT1, FGF11, FGFR4, FHIP1A, FKBP4, FKBP5, FKBP8, FKRP, FLT4, FMNL3, FMO2, FMOD, FN3KRP, FNDC4, FOSB, FOXI1, FRMD6, FSD1, FTSJ1, FUT1, GABARAPL1, GADL1, GAL3ST3, GAN, GANAB, GARNL3, GATA2, GCK, GCNT3, GCSH, GDI2, GDPD5, GEMIN5, GGA1, GHITM, GIMAP1, GIN1, GINS1, GIPC1, GJB3, GLUL, GMIP, GMPR, GNAT1, GNG4, GNGT2, GOLGA5, GOLGA7B, GPA33, GPC1, GPKOW, GPN1, GPNMB, GPR17, GPR18, GPR183, GPR61, GPR65, GPR68, GPRC5C, GRAP, GRB10, GRHL1, GRK1, GRM3, GRWD1, GSKIP, GSN, GTF3C1, GTF3C5, GTPBP1, GTPBP2, GUCA1B, GUCY2F, GZF1, H3-3A, HABP2, HABP4, HARBI1, HBEGF, HCLS1, HEPHL1, HERPUD1, HLA-DMB, HLX, HMGCR, HMGCS1, HMOX2, HNRNPA1, HOMER1, HOXA10, HOXD10, HPS4, HR, HSD3B7, HSDL2, HSPBAP1, ICA1, IFIT3, IFIT5, IFNAR2, IFT46, IGF2, IKZF5, IL16, IL17F, IL1B, IL20RB, IL36RN, IL37, ILDR1, ILDR2, ING4, INPP5D, INPPL1, INTS9, IPO8, IQCE, IRAG1, IRAK1, IRAK2, IRAK4, IRF5, ISCA1, ITGAD, ITIH5, ITK, JAKMIP2, JAM3, JARID2, JKAMP, JMJD7, JMY, KANK4, KATNIP, KCNA2, KCNC4, KCNE4, KCNIP2, KCNJ10, KCNJ11, KCNJ2, KCNMB4, KCTD10, KCTD15, KCTD17, KCTD20, KCTD7, KHDC4, KHNYN, KIF3B, KIFC2, KLHL27, KNOP1, KRT222, KRT35, KRT4, KRT72, KRT74, KRT80, L2HGDH, LAMP5, LAMTOR1, LANCL1, LAPTM5, LAT, LBH, LCK, LDAF1, LEF1, LENG8, LEP, LHFPL2, LHX3, LHX5, LIN7C, LIX1, LLGL1, LMCD1, LMOD1, LNX2, LONRF1, LPAR2, LRAT, LRATD2, LRP10, LRRC10B, LRRC25, LRRC47, LRRC73, LSM12, LSS, LTA, LURAP1L, LY6E, LY75, LY86, LZTS3, M6PR, MAD2L1BP, MADD, MAF1, MAFF, MAGEH1, MALL, MAN2C1, MANBAL, MAP2K3, MAP2K4, MAP3K11, MAP6, MAPK12, MAPK3, MAPK8IP3, MAPKAPK3, MARCKS, MARVELD1, MAT1A, MAVS, MB, MCM3, MDM2, MEAK7, MECOM, MED15, MED19, MED9, MEF2A, MEOX1, MFAP3, MFAP4, MFSD2A, MFSD6L, MGAT1, MGAT4B, MIA3, MID1, MINDY1, MINK1, MIX23, MME, MMP15, MOGAT2, MON1B, MPP2, MPZL1, MPZL3, MRAP, MRPL28, MRPL51, MRPL53, MRPL54, MRPL55, MRPS10, MRPS34, MRTFB, MSN, MTF1, MTHFD2, MTIF3, MTMR10, MTMR14, MTMR3, MTMR4, MTMR7, MTSS1, MTTP, MUC15, MVD, MXRA8, MYADML2, MYBPH, MYD88, MYL1, MYLIP, MYLK2, MYMK, MYO15B, MYO1F, MYO7B, MYOM1, MYOM3, MYOZ3, NAB1, NACC1, NAGA, NAGLU, NAIF1, NANP, NAPB, NAPEPLD, NAPG, NAT14, NAT9, NCAN, NCBP1, NCDN, NCF2, NCKAP1L, NCMAP, NCOR1, NDE1, NDEL1, NDFIP2, NDRG3, NDRG4, NECTIN4, NFE2L1, NFKBIE, NGFR, NHEJ1, NICN1, NINJ1, NINJ2, NIPSNAP1, NKG7, NKIRAS2, NLE1, NLGN2, NMD3, NMNAT2, NOL12, NOL3, NOL6, NOP10, NPHP1, NR1H2, NR1I2, NR2C2AP, NRAS, NRIP3, NRN1, NRSN1, NRXN2, NSF, NSMCE1, NTMT1, NUAK2, NUBP1, NUBP2, NUDT16L1, NUDT17, NUDT4, NUDT5, NUDT7, NUDT9, NXPE4, OAZ2, OBSL1, ODC1, OGFOD2, OMA1, OPALIN, ORAI1, ORAI3, ORMDL3, OSBP2, OSBPL2, OSR1, OVOL1, P2RY2, P3H2, PADI1, PAFAH2, PAH, PAK1, PAK6, PAOX, PAQR8, PARK7, PARP11, PATL1, PATZ1, PBK, PCDHGA2, PCGF5, PCSK7, PCTP, PDCD1, PDCD4, PDE1A, PDE1B, PDE2A, PDE4DIP, PDGFRA, PDHA1, PDRG1, PDYN, PEA15, PEX10, PEX11A, PEX12, PEX13, PEX5, PFKFB3, PGAP2, PGM5, PGPEP1, PGS1, PHACTR3, PHACTR4, PHC2, PHF2, PHF23, PHKG1, PHYHIP, PICK1, PID1, PIK3IP1, PIK3R2, PIK3R5, PIM2, PIP4P1, PITPNB, PKLR, PLA2G15, PLA2G2F, PLAU, PLCB3, PLCB4, PLEKHA6, PLEKHG4, PLEKHM2, PLEKHO2, PLOD2, PLP1, PLPBP, PLSCR4, PLXNA2, PMF1, PMM2, PMPCA, PMVK, PNKD, PNP, PNRC2, POFUT2, POGZ, POLL, POLR1B, POLR1G, POLR2C, POLR3A, POLR3B, POLR3E, POLR3GL, POLR3K, POMGNT2, POMP, POR, PPARGC1A, PPFIA2, PPHLN1, PPIE, PPIL2, PPP1R13L, PPP1R14C, PPP1R16B, PPP1R3C, PPP1R8, PPP2R2A, PPP6R3, PRDM1, PRELP, PRICKLE1, PRKAB1, PRKAG2, PRKCD, PRKCSH, PRMT2, PRPH, PRR12, PRR15L, PRR3, PRSS8, PRUNE1, PRUNE2, PSAP, PTBP1, PTCD2, PTCD3, PTGS2, PTMA, PTPN18, PTPN23, PTTG1IP, PYCR2, PYCR3, QDPR, QPRT, QSOX1, R3HDM2, RAB15, RAB19, RAB22A, RAB29, RAB2B, RAB30, RAB3A, RAB3GAP2, RAB40C, RAB5B, RAB6A, RAB7B, RAB8A, RAB8B, RABEP1, RABGGTA, RAMP2, RANBP10, RANBP3, RASA3, RASD1, RASD2, RASEF, RASL10A, RASSF1, RASSF5, RB1CC1, RBFOX3, RBM17, RBM22, RBM7, RCC1L, RCC2, RCN3, RDH8, RECQL, REEP5, REPS1, RER1, RERG, RETN, RETREG2, RETSAT, RFLNA, RFTN1, RFX2, RGL1, RGS16, RGS8, RHBDL2, RHEB, RHOB, RHOF, RHOU, RIIAD1, RIOX1, RMI2, RMND1, RNF11, RNF114, RNF115, RNF13, RNF14, RNF168, RNF183, RNF186, RNF38, RNF44, RNF7, RNFT2, RNPS1, ROBO4, RPA1, RPA2, RPL15, RPS6KA5, RPUSD1, RRAGC, RRAS, RRM2, RRP1, RRP36, RSAD2, RTL8C, RTN4, RUNDC3B, RUNX1T1, S100A10, SAP130, SAP18, SARAF, SARM1, SART1, SASH3, SAT2, SAYSD1, SBSN, SCLT1, SCN4B, SCO1, SCRN1, SDHAF1, SDHC, SEC13, SEC22C, SELE, SELENON, SELENOV, SELPLG, SEMA4D, SEMA4F, SEPTIN3, SERPINB2, SERPINF2, SETMAR, SEZ6, SFRP1, SFRP5, SFXN3, SFXN5, SGCB, SGK2, SGK3, SGPL1, SGSM1, SGSM3, SH3BP4, SHC1, SHD, SHPK, SHTN1, SIGLEC10, SIRPB1, SLA2, SLC11A2, SLC12A5, SLC13A3, SLC17A5, SLC17A9, SLC18A2, SLC19A3, SLC25A34, SLC25A44, SLC25A51, SLC29A1, SLC2A1, SLC2A3, SLC30A7, SLC37A2, SLC37A4, SLC38A10, SLC38A12, SLC39A1, SLC39A14, SLC39A3, SLC39A9, SLC44A2, SLC5A12, SLC5A6, SLC5A8, SLC6A2, SLC6A7, SLC6A9, SLC71A1, SLC7A6, SLC7A8, SLC8B1, SLF1, SLMAP, SMAGP, SMAP2, SMG1, SMG5, SMO, SMPDL3A, SNTG1, SNU13, SNX18, SNX27, SORL1, SOX30, SP140L, SP7, SPAG11B, SPAG9, SPARC, SPATA13, SPATA2, SPATA21, SPEF1, SPI1, SPN, SPOCK2, SPON1, SPRED1, SPSB1, SPTA1, SRP14, ST14, ST6GALNAC6, ST8SIA6, STAC, STAM, STAP1, STARD7, STAT2, STK16, STK33, STK38, STK40, STMN3, STMP1, STRIP1, STX4, STX6, STX7, STXBP1, SUMF2, SUMO3, SUPT4H1, SUPT7L, SURF6, SUV39H1, SUV39H2, SVOP, SWAP70, SYAP1, SYNC, SYNGR2, SYNGR3, SYS1, SYT13, TACR2, TAL1, TAMALIN, TARBP2, TAX1BP1, TBX21, TCF23, TCHP, TCTA, TCTN1, TDP2, TEAD3, TEC, TENT4A, TENT5B, TGFB3, TGFBI, TGFBR2, TGFBRAP1, TGM2, TGM3, THAP4, THAP5, THAP6, THEM6, THG1L, THNSL2, TIMCC, TIMM8A, TIPE1, TJAP1, TKFC, TLCD1, TLE2, TLE5, TM4SF18, TM9SF4, TMBIM1, TMCC2, TMED9, TMEM109, TMEM117, TMEM120B, TMEM129, TMEM168, TMEM176B, TMEM184A, TMEM184B, TMEM187, TMEM220, TMEM223, TMEM44, TMEM59L, TMEM63A, TMEM87A, TMEM92, TMEM97, TMTC4, TMUB1, TMUB2, TNFRSF11A, TNFRSF9, TNFSF12, TNFSF18, TNFSF9, TNK1, TNRC6B, TOB2, TOLLIP, TOMM40, TOX, TPD52L2, TPK1, TPM3, TPM4, TPRG1L, TPSAB1, TPST2, TRAF1, TRAF4, TRAIP, TRAPPC12, TRAPPC2L, TRARG1, TRDMT1, TREM1, TRIM10, TRIM2, TRIM29, TRIM46, TRIM6, TRIM63, TRIM9, TRIP10, TRIP4, TRIT1, TRMT10A, TRMT13, TRMT61A, TRPM2, TRPM4, TRPS1, TRPV6, TSPAN11, TSPO, TSPYL4, TTC14, TTC4, TTYH2, TUBAL3, TUFT1, TULP3, TWSG1, UBE2F, UBE2V1, UBQLN3, UBR7, UFD1, UGT8, UPK1A, UPK1B, UPK3BL1, URM1, USP12, USP20, USP22, USP46, UTP15, VAMP1, VAT1, VAT1L, VCP, VEGFB, VEZF1, VMA21, VPS26B, VPS26C, VPS33A, VPS4A, VPS53, VPS9D1, VTA1, VWA1, WASHC1, WBP2NL, WDFY2, WDR4, WDR45B, WDR48, WDR91, WHR1, WTAP, XBP1, XIRP1, YAF2, YARS2, YEATS4, YIPF2, YIPF3, YPEL1, YTHDF3, YWHAB, ZBP1, ZC3H10, ZDHHC5, ZDHHC9, ZFAND2A, ZFX, ZMYND11, ZNF135, ZNF174, ZNF19, ZNF200, ZNF346, ZNF382, ZNF408, ZNF45, ZNF48, ZNF500, ZNF502, ZNF592, ZNF667, ZNF740, ZYG11B

Column: pone.0249406.s001.xlsx-631-Unnamed_1
Genes (1328): AACS, ABAT, ABCB8, ABCC3, ABCC5, ABHD2, ABHD8, ABI2, ACAD8, ACAD9, ACD, ACOT11, ACP2, ACSBG1, ACSF3, ACSS1, ACSS2, ACTL7B, ACTR1A, ACVR1, ACVR2A, ADAM19, ADAMTS15, ADAR, ADAT1, ADCY6, ADCYAP1R1, ADD2, ADGRD1, ADIPOQ, ADRM1, AFDN, AFMID, AFTPH, AGO2, AGPAT5, AHCYL1, AHSG, AK2, AKIRIN1, ALDH3A2, ALDH4A1, ALDH7A1, ALKBH4, ALPL, AMIGO1, ANAPC16, ANGPTL6, ANGPTL7, ANKH, ANKRD10, ANKRD13A, ANKRD17, ANKRD27, ANKRD37, ANKRD40, ANXA8, AOC3, AP2A2, AP2M1, AP3D1, AP3S2, APBB1, APH1A, APLNR, APPL2, AQP1, AQP3, AQP4, ARFGAP2, ARFGEF1, ARFRP1, ARHGAP30, ARHGAP35, ARHGDIA, ARHGDIB, ARHGEF25, ARMC1, ARMC7, ARPP21, ARRB1, ARRDC2, ASB16, ASB3, ASB6, ASF1B, ASH1L, ATAT1, ATF1, ATG14, ATG4B, ATG7, ATL3, ATP1A2, ATP1B4, ATP2A3, ATP6V0A1, ATP6V1C1, ATP6V1D, ATP6V1G2, ATXN7L3B, B3GNT3, B4GALNT3, B4GALT2, BAG1, BAG4, BAIAP2, BATF3, BBOF1, BCAS1, BCAS4, BCDIN3D, BCL10, BCL2L2, BCOR, BET1L, BFAR, BHLHE40, BLOC1S4, BLOC1S5, BLVRA, BMS1, BORCS8, BRD9, BRWD1, BSG, BYSL, BZW2, C1QTNF6, C2CD2L, C6orf89, CA1, CACNG3, CALR3, CALU, CAMK1G, CAMK2N2, CANX, CAP1, CAPN5, CAPN6, CAPS, CAPZB, CARNS1, CASK, CAVIN1, CAVIN2, CBLN4, CBX6, CC2D1B, CCDC117, CCDC120, CCDC137, CCDC149, CCDC3, CCDC32, CCDC69, CCDC77, CCDC8, CCDC86, CCKBR, CCL14, CCND3, CCNI2, CCR7, CD14, CD1D, CD300LG, CD3E, CD5, CD83, CDC23, CDC25A, CDC42BPG, CDC42EP4, CDC42SE1, CDC6, CDC7, CDCA7L, CDH3, CDKN2AIP, CDKN2B, CDPF1, CDV3, CELF3, CENPO, CEP170B, CEP250, CEP85, CERS2, CERS3, CES4A, CGREF1, CHAC1, CHD3, CHERP, CHGA, CHID1, CHMP3, CHMP4B, CHMP6, CHRM4, CHST15, CHTF8, CHURC1, CIAO1, CILP2, CKAP2L, CLASP2, CLDN19, CLEC1A, CLEC2L, CLEC6A, CLIC2, CLIC3, CLNS1A, CLSTN3, CLUL1, CMBL, CMC1, CMTM6, CMTR1, CNDP1, CNDP2, CNGA3, CNNM3, CNOT6, CNP, CNR2, COASY, COG3, COL4A1, COL6A1, COLGALT1, COMMD7, COPRS, COPS7A, COPZ1, COQ2, COQ8A, CORO2A, COX10, COX19, CPEB3, CPLX2, CPLX3, CPM, CRADD, CREB3, CREB3L2, CREG1, CRHR2, CRISPLD2, CRP, CSNK1G1, CSRNP3, CSRP1, CSRP3, CTH, CTNNA1, CTSB, CTTN, CUL3, CX3CR1, CYB561A3, CYB5R1, CYB5R3, CYP19A1, D2HGDH, DAAM1, DAB2, DAP, DBT, DCAF11, DCAF12, DCLK1, DCP1A, DCPS, DCSTAMP, DCTD, DDI1, DDN, DDO, DDR2, DDX23, DECR1, DECR2, DENND2D, DES, DEXI, DFFA, DHCR24, DHRS7C, DHX8, DIP2B, DIRAS2, DKK2, DLL1, DLX1, DLX3, DMBT1, DMTN, DNAAF1, DNAH11, DNAH17, DNAJB1, DNAJC18, DNAJC24, DNAJC27, DNALI1, DNASE1L2, DNM2, DOC2A, DOHH, DOK1, DPH3, DPM2, DPYSL2, DR1, DRC4, DRD2, DTNA, DTWD1, DUS1L, DUSP11, DUSP18, DUSP3, E2F6, EBP, ECHS1, ECT2, EDEM1, EFCAB6, EFHD1, EFNA4, EHD4, EIF4H, EIF6, ELAVL1, ELL, ELP3, EMC10, EME1, EMID1, EMX1, ENDOU, ENO2, ENOPH1, ENOX1, ENTPD2, ENTPD5, ENTPD8, ENTR1, EPAS1, EPB41L4B, EPHA4, EPM2A, ERAP1, ERBB3, ERCC2, ERCC6L2, ERICH4, ERLIN2, ESCO2, ESS2, ESYT1, EXO5, EXOC5, EXOC6, EXOSC10, EXTL1, EXTL2, F13A1, F9, FAAH, FADS2, FAM114A2, FAM120B, FAM135B, FAM167A, FAM168B, FAM20A, FAM234A, FAM32A, FAM3C, FAM53C, FASLG, FASTKD4, FBP2, FBXL12, FBXL16, FBXL17, FBXL22, FBXO10, FBXO36, FBXO44, FBXW5, FCER1G, FCGRT, FCHO1, FCRL1, FDXR, FEM1A, FGF11, FGF2, FHL2, FHL3, FIBIN, FITM2, FKBP4, FKBP5, FLCN, FLOT1, FMNL3, FMO2, FMOD, FNDC4, FNDC5, FNDC8, FOLH1, FOSL2, FOXJ1, FOXN3, FOXO4, FRMD6, FSCN1, FSD1, FTSJ1, FXYD1, FXYD6, G3BP2, GAB3, GABRA1, GAK, GALM, GALNT17, GALNT2, GATA2, GATD1, GBA3, GCNT2, GDAP1, GDPD5, GFI1, GFRA1, GGA3, GHITM, GINS4, GJA5, GJC2, GLRX, GLS2, GLYR1, GMEB2, GMIP, GMPR, GNAL, GNAT1, GNG7, GNS, GOLGA7B, GOLGB1, GOLT1A, GORAB, GPBP1, GPC1, GPNMB, GPR143, GPR146, GPR17, GPR68, GPRC5A, GRB10, GRHL1, GRINA, GRK5, GRPEL2, GTF3C5, H1-4, HAL, HAND1, HAO2, HAPLN3, HCFC2, HDDC3, HEXIM2, HEYL, HHIP, HIF3A, HK1, HMG20A, HMG20B, HMGA1, HNF4G, HOXA9, HOXB3, HPCAL4, HPN, HPRT1, HPS4, HR, HSD17B11, HSD17B12, HSD17B13, HSD3B7, HSDL1, HSPA12B, HSPB8, HTR4, HTRA2, HTT, IER3, IFIT3, IFNAR1, IFT38, IGF2BP1, IGFBP4, IGLL1, IKBKG, IL10RB, IL12RB1, IL16, IL17F, IL1RN, IL2, IL20RB, IL21R, IL22RA1, IL2RA, IL4R, IMP4, IMPDH1, INKA2, INSIG1, INTS10, INTS3, INTS4, IQGAP1, IRF5, IRX6, ISX, ITGA11, ITGA3, ITGB2, ITGB7, ITGBL1, ITM2C, ITPRIP, JAML, JARID2, JKAMP, JMJD7, JOSD1, KANK3, KANK4, KAT2A, KBTBD2, KCNIP2, KCNJ10, KCNMB1, KCNMB4, KCTD20, KDM3B, KHNYN, KIAA1143, KIF24, KIF3C, KIF5B, KIF7, KIFAP3, KLF1, KLF10, KLF11, KLF6, KLHL18, KLHL21, KLHL27, KLHL33, KLK10, KLK5, KRT34, KRT73, KRT74, KRT79, KRT80, KRT85, LAMA5, LAMB2, LAMP5, LARGE1, LARS2, LAT, LATS2, LDHD, LDLR, LECT2, LEMD2, LENG8, LETMD1, LGMN, LHFPL2, LHFPL4, LIMK2, LIN52, LLGL1, LMAN2L, LMBR1, LMTK2, LRATD1, LRATD2, LRRC20, LRRC23, LRRC3, LSM12, LSP1, LSS, LTBP3, LY6E, LYPLAL1, LYSMD1, LYZL6, LZTS2, MACROH2A2, MAF1, MAGI3, MAL2, MALL, MAOB, MAP2K4, MAP3K14, MAPK14, MAPK3, MARCHF8, MARCKS, MAT1A, MAT2A, MBLAC2, MBNL2, MCL1, MCOLN2, MCRIP1, MDP1, MED14, MEOX1, METAP1D, METTL14, METTL9, MFGE8, MFNG, MICALL1, MID1, MIEF1, MIGA2, MINAR1, MKNK1, MLPH, MLST8, MMP11, MMRN1, MOB1A, MOB3A, MOBP, MOCS3, MOSMO, MOSPD1, MPDU1, MPZ, MRAP2, MRAS, MRO, MRPL10, MRPL15, MRPL44, MRPL46, MRPL50, MRPL54, MRPS10, MRPS18A, MRPS18B, MRPS2, MRPS27, MRTFB, MSMB, MTF1, MTFP1, MTFR1L, MTG2, MTHFD2, MTHFS, MTMR10, MTMR3, MTPAP, MTPN, MTSS1, MUC15, MUL1, MYADML2, MYNN, MYO1D, MYO9B, NACC1, NAGA, NAIF1, NAIP, NAPB, NBEAL1, NCAN, NCAPG2, NCDN, NCF2, NCK2, NCKAP1L, NCOR1, NDE1, NDEL1, NDOR1, NECAB3, NECAP2, NECTIN4, NEFL, NEMP2, NEU3, NEURL4, NFATC1, NFKBID, NHEJ1, NHERF1, NHERF4, NHLRC3, NID1, NIPSNAP1, NKIRAS2, NKX2-3, NLE1, NLGN2, NLRX1, NMT2, NNAT, NOD2, NOP10, NR1I2, NR5A1, NRIP3, NRM, NSUN2, NT5M, NUDC, NUDCD1, NUDT17, NUDT2, NUDT3, NUDT5, NUDT9, NUP43, NUP58, NXN, NXT2, OASL, OAZ2, OCLN, OCRL, ODAD3, ODAD4, OLFML1, OR12D2, ORAI3, ORC6, ORMDL1, ORMDL3, OSTM1, OSTN, OTUD4, OTULIN, OVGP1, OXLD1, P2RX3, P2RX4, P2RY2, P4HTM, PABPC1, PABPN1, PAK5, PAK6, PAMR1, PAOX, PAQR3, PARD6G, PARN, PARP16, PAXBP1, PCDH8, PCDHA13, PCDHGC3, PCNX2, PCSK7, PDCD1, PDCL, PDE1A, PDE1B, PDE4C, PDHA1, PDHB, PDLIM7, PDXDC1, PDXK, PEA15, PEBP1, PEX5, PFKFB3, PGAP3, PGAP4, PGBD5, PGM5, PHACTR1, PHACTR4, PHC2, PHETA2, PHF11, PHOSPHO1, PI4K2B, PIEZO2, PIGM, PIGS, PILRA, PIM2, PIN1, PINK1, PIP5K1A, PIPOX, PITPNB, PKP3, PLA2G12A, PLA2G2F, PLA2G3, PLA2G4F, PLA2G5, PLAUR, PLCB3, PLCL2, PLEKHB2, PLEKHG4, PLEKHM2, PLEKHO2, PLIN2, PLN, PLPP7, PLVAP, PLXNB2, PNKD, PNMA8A, POC1A, POFUT3, POGK, POGZ, POLDIP3, POLR2C, POLR2H, PON3, PPARGC1A, PPCDC, PPFIA4, PPIL2, PPM1H, PPM1K, PPM1M, PPP1R13L, PPP1R14C, PPP1R16B, PPP2R1A, PPP2R5C, PPP2R5D, PPT1, PRAF2, PRELID3B, PRELP, PRICKLE1, PRIMA1, PRKAB1, PROCA1, PRR15L, PRRC1, PRRG4, PRRT1, PRSS53, PRUNE2, PSAT1, PSMD2, PSME4, PSMG3, PSMG4, PSTPIP2, PTDSS1, PTGIS, PTGS1, PTPA, PTPN5, PTPN7, PTPRCAP, PTPRU, PXDC1, PYCR2, RAB11A, RAB22A, RAB33B, RAB35, RAB3D, RAB40C, RAB7B, RAB8B, RABGEF1, RAD23B, RAD51B, RAD51C, RAD52, RAD9A, RAG2, RAI14, RALB, RANBP2, RAP1B, RAP1GAP, RARG, RASAL3, RASD2, RASSF1, RASSF2, RBFOX3, RBM17, RBM19, RBP5, RBPMS2, RCAN3, RCBTB1, RCBTB2, RCC2, RCSD1, RELCH, RELT, RETSAT, REXO2, RFK, RFX2, RFX6, RGR, RGS3, RHBDL1, RHOF, RHOJ, RHOU, RICTOR, RIMS2, RIPK3, RMI2, RNASEK, RNF114, RNF166, RNF185, RNF20, RNF214, RNF4, RNF6, RNPEP, RNPS1, ROBO2, ROBO4, ROR2, RPH3A, RPP40, RPRD1B, RPS26, RPS6KA1, RPS6KA5, RRM2, RRP36, RRP9, RSPRY1, RSRC2, RTL8C, RUBCNL, RXRB, S100A16, S100B, S1PR1, S1PR3, SACM1L, SAG, SAMD12, SAPCD1, SAR1B, SAYSD1, SBDS, SCAMP4, SCAMP5, SCARA5, SCD5, SCEL, SCN4B, SCO1, SCRN1, SDHA, SDHC, SDR9C7, SEC24A, SELENON, SELENOS, SELENOV, SEMA4D, SEMA4F, SEMA4G, SERF2, SERINC3, SERPINA1, SERPINB5, SERPINB6, SERTAD1, SERTAD4, SESN2, SGSM3, SGTA, SH3GLB2, SH3RF3, SHARPIN, SHKBP1, SHLD2, SIDT2, SIRPA, SLA2, SLAMF7, SLC10A4, SLC11A2, SLC13A2, SLC14A1, SLC16A13, SLC16A5, SLC17A7, SLC19A1, SLC19A3, SLC1A4, SLC20A1, SLC22A11, SLC22A17, SLC22A5, SLC25A20, SLC25A22, SLC25A25, SLC25A29, SLC25A30, SLC25A34, SLC25A42, SLC27A1, SLC27A4, SLC28A3, SLC30A2, SLC31A1, SLC34A1, SLC35A2, SLC35E2B, SLC38A3, SLC39A14, SLC39A7, SLC39A9, SLC43A3, SLC45A1, SLC48A1, SLC4A11, SLC4A3, SLC6A1, SLC6A2, SLC6A9, SLC71A1, SLC7A6, SLC7A8, SLC8B1, SLC9A6, SLC9A9, SLCO2B1, SMG8, SMG9, SMPD4, SMURF1, SMYD1, SNAP47, SNAPIN, SNCAIP, SNF8, SNRPA1, SNX12, SNX20, SORBS1, SOX10, SP140L, SP7, SPCS1, SPIN1, SPINT1, SPN, SPPL3, SPRYD4, SPSB2, SPSB3, SPZ1, SRD5A1, SRF, SRP68, SRRD, SRSF10, SRSF2, SS18L1, SSB, SSRP1, ST14, STAR, STING1, STIP1, STK40, STMN3, STMN4, STRA6, STRAP, STX1A, STXBP1, SUPT4H1, SV2B, SVIL, SWAP70, SYK, SYNDIG1, SYNGR2, SYNGR3, SYNJ1, SYNRG, SYP, SYT13, SYTL3, SYTL4, TACR2, TAF13, TAF8, TAPBP, TBC1D10C, TBC1D14, TBC1D16, TBC1D22B, TBC1D8, TCAF1, TCF3, TCHP, TCN2, TCTA, TEAD3, TECR, TENT4A, TEX261, TFF3, TGFB3, TGFBR2, TGFBRAP1, TGM2, THAP8, THEM6, THNSL2, THUMPD2, TICRR, TIMM23, TIMM8A, TIPE1, TLCD5, TLE3, TM7SF2, TM9SF3, TMC7, TMED1, TMEM101, TMEM106A, TMEM119, TMEM120B, TMEM125, TMEM130, TMEM140, TMEM141, TMEM145, TMEM161A, TMEM163, TMEM176B, TMEM214, TMEM229B, TMEM231, TMEM234, TMEM250, TMEM38A, TMEM45B, TMEM50B, TMEM59L, TMEM63A, TMEM87A, TMEM9, TMEM97, TMPRSS2, TMX3, TNFSF13, TNFSF18, TNS1, TOLLIP, TOM1L2, TOMM34, TOMM6, TPM2, TPM4, TRA2A, TRAF4, TRAK1, TRAPPC1, TRAPPC10, TRAPPC2L, TRIM2, TRIM25, TRIM32, TRIM44, TRIM6, TRIM63, TRPM6, TRPV6, TSEN2, TSEN54, TSKU, TSPAN3, TSPYL1, TTC22, TTC3, TTC4, TTC9C, TTLL11, TTLL3, TUBGCP4, TUFT1, TULP3, TXNIP, TXNRD3, TYRO3, TYW2, UBA5, UBE2L3, UBE2V1, UBE2W, UBL4B, UBR7, UBTD1, UGT8, UNC13B, UNC45B, UNC5A, UNC93B1, UNK, UQCR10, USP12, USP18, USP46, UTP15, UTP25, VAMP1, VAMP3, VAPB, VAT1L, VGLL4, VMA21, VMAC, VPS26C, VPS35, VPS36, VPS4A, VSIG4, VSTM1, VWA1, VWA3B, WARS1, WASF3, WASHC1, WDR81, WNT2, WNT2B, WNT3A, WTIP, WWP2, XIRP1, YEATS2, YIPF4, YJU2, YPEL5, ZAP70, ZC3H18, ZC3H7A, ZC4H2, ZCCHC24, ZCCHC3, ZFAND1, ZFAND2B, ZFAND3, ZFP2, ZFP36, ZFX, ZMAT3, ZNF174, ZNF181, ZNF19, ZNF2, ZNF236, ZNF263, ZNF286A, ZNF292, ZNF3, ZNF341, ZNF385A, ZNF408, ZNF45, ZNF48, ZNF500, ZNF526, ZNF547, ZNF653, ZNF689, ZNF691, ZNF706, ZNF710, ZNF829, ZNRF1, ZRANB1, ZSCAN12, ZSWIM7

Column: pone.0249406.s001.xlsx-631-Unnamed_2
Genes (622): AAMP, ABHD5, ABI1, ACAD10, ACADL, ACOT13, ACVR2A, ADAMTS1, ADCYAP1, ADD2, ADGRF5, ADIPOQ, AFG1L, AGXT, AK4, AKIRIN1, ALDH7A1, ALDH8A1, AMIGO1, ANGEL2, ANKS3, AOX1, AP2M1, AP3M2, AQP1, AQP8, ARFGEF1, ARHGAP36, ARHGEF39, ARLN, ARPC5, ARSB, ASAH1, ASB3, ATF3, ATG14, ATP1A2, ATP2A2, ATP6V0E2, ATP6V1A, ATP6V1G1, ATP8B2, ATXN7L3B, AXIN2, B3GNT5, B4GALNT2, BAG1, BAZ2A, BCAN, BCL2L2, BET1L, BGN, BIN2, BIRC5, BLCAP, BLOC1S6, BOD1L1, BORCS5, BPGM, BRD3, C1QTNF3, C1R, C5AR2, CAB39, CALCOCO1, CALCOCO2, CAMK2A, CANX, CAP1, CASP8, CASQ2, CAV1, CAVIN4, CCDC106, CCDC117, CCDC77, CCDC90B, CCNG2, CCNL1, CD151, CD1A, CD247, CD38, CD46, CD47, CD79A, CD86, CDC40, CDC7, CDS2, CELF4, CEP120, CEP19, CERS3, CGREF1, CHD1, CHMP3, CHMP4A, CHRNA1, CIAPIN1, CIPC, CISD2, CKAP2, CKMT2, CLEC11A, CLP1, CMTM6, CNGA2, CNKSR3, COG4, COL17A1, COPS8, CREBL2, CS, CSMD3, CTCF, CTU1, CTXN3, CYP11A1, CYP4V2, DAGLB, DBNDD1, DBT, DBX1, DCK, DCP1A, DDIT4L, DDX20, DDX50, DDX6, DEDD, DEGS1, DGAT2, DHCR24, DHFR, DHRS1, DHX57, DIRAS3, DIS3L, DNAH5, DNAJB9, DNAJC18, DNAJC27, DOP1B, DPCD, DPH2, DPH5, DPYSL5, DR1, DRC4, DRC9, DSE, DUSP18, DUSP3, DYNLL2, EAPP, ECE2, EDEM1, EDEM2, EGR1, EIF3C, EIF3D, EIF4H, EIF5A2, ELMO2, ELMOD1, ELMOD2, ENDOD1, EPB41L3, ERRFI1, ESM1, ETS1, ETV4, EXTL2, F11R, F13A1, FAM168B, FAM199X, FAM3C, FASTKD1, FBXL2, FBXL3, FDX1, FDXR, FEM1C, FGB, FGD3, FGF11, FGF2, FGF20, FH, FHIP1A, FHL3, FILIP1, FITM2, FMO2, FMO4, FMR1, FNDC4, FOSB, FOXC2, FOXRED1, FSTL1, FTSJ1, FUNDC2, FXN, FZD1, G6PC1, GAD1, GALNT6, GATM, GFOD2, GFPT2, GFRA1, GGH, GINS4, GJA5, GJC3, GLCE, GLO1, GMCL1, GMIP, GNS, GPAM, GPM6B, GPR52, GPX5, GSPT1, GSTM4, GTF2A1, GTF2H3, GTF2IRD2, GUCY2D, GYS2, H1-0, H2AC11, HAUS5, HBM, HERC6, HIBADH, HLA-DOA, HLCS, HNRNPR, HRC, HSD11B1L, HSD17B7, IDH3B, IGF2, IGFBP4, IGFBPL1, IKZF2, IL12RB1, INA, INTS4, IRAG1, IRAK2, ISL2, JAM3, JCHAIN, JMY, JSRP1, KCNA4, KCNJ10, KCNJ2, KCNK1, KCNMB4, KCTD10, KCTD20, KCTD7, KDM6B, KHDRBS3, KIAA0319L, KIF24, KLF10, KLHL7, KMT5B, KRT10, KXD1, LANCL1, LDB3, LETMD1, LIF, LIN7B, LNX2, LPAR4, LRCH4, LRRC10B, LUC7L3, MAMDC2, MAP1LC3B, MAP3K4, MAP6, MAPK12, MAPK8, MAPK8IP1, MARCHF8, MBLAC2, MDM4, MED19, MED26, MEGF10, MEOX1, MFAP3, MFGE8, MGAT5B, MIA3, MIEF1, MIPOL1, MMD, MRFAP1, MRPL36, MRPL49, MRPL51, MRPL54, MRS2, MSN, MSX2, MTFR1, MTFR1L, MTMR10, MTMR4, MUC15, MYB, MYD88, MYF5, NAA50, NCBP2, NCEH1, NCKAP1L, NCOA4, NDC80, NDE1, NDUFAF6, NEU3, NFATC3, NFKBID, NHERF4, NIP7, NIPSNAP1, NIPSNAP3A, NKAPL, NLGN3, NLK, NOD2, NOL4, NOLC1, NONO, NOS3, NPC2, NR1I2, NRBP2, NSFL1C, NUDT16L1, NUDT7, NUMBL, NUP155, OASL, OCA2, OGT, OTUB2, P2RY13, PABPC4, PAQR3, PARP11, PCNA, PDCL3, PDHA1, PDK2, PDXP, PDZD11, PEX11A, PEX14, PEX19, PEX7, PFKFB2, PGM3, PGM5, PHLDA1, PHOSPHO1, PI4KB, PIAS3, PIK3AP1, PIK3IP1, PLA2G12A, PLEK2, PLEKHF2, PLPP7, PNKD, POLR2C, POLR2K, POMP, POU6F2, PPFIA4, PPP1R14C, PPP1R16B, PPP1R18, PPP1R3C, PPP2R3A, PRAF2, PRKAA1, PRKACB, PRNP, PROCA1, PRUNE2, PRXL2A, PSAPL1, PSMC3IP, PSMF1, PTGS1, PTK2, PTP4A2, PTPN6, PTPRG, PTPRK, PUSL1, QRSL1, RAB29, RAB2A, RAB39B, RAB3B, RAB40C, RAB8A, RABGAP1, RAD51C, RAD52, RALGAPB, RANBP3, RAP1GAP, RAP2B, RASD2, RASEF, RB1, RBM7, RCVRN, REEP1, RFC1, RFC2, RFC5, RFK, RGS2, RICTOR, RIOK3, RIT1, RMDN3, RNASET2, RND3, RNF10, RNF128, RNF14, RP2, RPE65, RPH3A, RPH3AL, RPL21, RPP25L, RPRD1B, RPS6KA6, RRM1, RRP36, RSAD1, RSL1D1, SAMD4A, SARNP, SCAMP5, SCO1, SDHAF3, SEC23A, SEC24A, SECTM1, SELENOT, SENP7, SEPHS1, SERPINB9, SERTAD4, SETD6, SFXN2, SGK3, SH2B3, SHC1, SHISA5, SIK2, SLC12A4, SLC25A38, SLC2A12, SLC38A7, SLC39A14, SLC39A6, SLC49A4, SLC7A6, SLMAP, SMAD5, SMARCE1, SNAP25, SNU13, SOAT1, SP140L, SPATA6L, SPIN1, SPOCK2, SPRY1, SPTAN1, SRFBP1, SRSF6, ST3GAL6, STAT2, STAT3, STIM1, STK3, STN1, STRADA, STX6, SUMF2, SYNE2, SYNGR3, SYNPO2, TADA1, TAF1C, TAF8, TBC1D10C, TBC1D22B, TBCEL, TCAF1, TCF19, TCF7, TDG, TEK, TFAM, TFPI2, TGFBRAP1, THAP10, THAP11, THEMIS, THRSP, TINF2, TKTL1, TLR4, TMBIM4, TMCO5A, TMCO6, TMEM144, TMEM167A, TMEM167B, TMEM182, TMEM185B, TMEM213, TMEM214, TMEM225, TMEM237, TMEM260, TMEM278, TMEM38A, TMEM41A, TMEM54, TMEM79, TMPRSS15, TMT1B, TNFRSF21, TNFSF15, TNFSF8, TNRC6B, TNS1, TOB2, TPD52L2, TRADD, TRAF5, TRAK1, TRAPPC2L, TRAT1, TRIM2, TRIM25, TRIT1, TRMT13, TSEN34, TSLIG3A, TSNAX, TTC13, TTC14, TTC22, TTYH2, TUBB3, TUBGCP4, TUFM, TXN2, TYRO3, UBA5, UBAP1, UBE2D2, UBE3C, UBL3, UGT1A1, ULK2, UMPS, UNC13B, UPP2, USHBP1, USP22, USP40, VAMP3, VIP, VMA12, VMA21, VSIG1, VWA8, WASF2, WDR44, WDR48, XBP1, XPO1, XRCC2, YIPF6, ZBTB21, ZFP36L1, ZMYM3, ZNF184, ZNF2, ZNF215, ZNF341, ZNF346, ZNF541, ZNF706, ZSCAN12, ZWINT
